Paper: PMC11195603 (part 4 of 5)
Gene lists read by software from the paper's tables and supplementary files (Rummagene). Names were converted to human gene symbols, whatever the organism studied; row order is not kept.

Column: jamapsychiatry-e241429-s002.xlsx-LUSC_II-ID
Genes (2228): A4GNT AAMDC AASDH AASS ABAT ABCA13 ABCB9 ABCC8 ABCD2 ABHD16B ABHD4 ABLIM3 ABO ACACB ACADM ACBD3 ACCS ACOT11 ACOT4 ACP6 ACSF3 ACSL5 ACSM1 ACSM5 ACTL10 ACTMAP ACTN3 ACTR3C ACTR8 ACYP2 ADA2 ADAM28 ADAM32 ADAM33 ADAMDEC1 ADAMTS14 ADAMTS20 ADAT1 ADCK1 ADCY3 ADCY4 ADCYAP1 ADGRE2 ADGRG7 ADHFE1 ADORA2B AEBP1 AFAP1L1 AFG2B AGA AGFG2 AGPAT2 AGT AGTR1 AGTRAP AHI1 AIG1 AIM2 AIRIM AK9 AKAP11 AKAP3 AKIP1 AKIRIN1 AKR1B15 AKT3 ALDH16A1 ALDH18A1 ALDH5A1 ALDH8A1 ALDH9A1 ALDOB ALG11 ALG1L2 ALG8 ALG9 ALK ALKBH5 ALMS1 ALOX12 ALOX12B ALOX5AP AMACR AMH AMIGO1 AMZ1 ANAPC13 ANAPC4 ANAPC7 ANKDD1A ANKLE1 ANKMY1 ANKRD35 ANKS6 ANLN ANO5 ANO6 ANO9 ANPEP ANTKMT ANXA2 ANXA5 ANXA8L1 AP1B1 AP2M1 AP3M2 AP3S2 AP4M1 APBA1 APIP APOBEC3A APOBEC3G APOC1 APOC2 APOC4 APOE APOL1 APOL4 AQR ARFGAP3 ARHGAP11B ARHGAP18 ARHGAP20 ARHGAP35 ARHGEF35 ARHGEF5 ARIH1 ARL14EP ARL16 ARL17B ARL3 ARMC9 ARMH3 ARSA ARSB ART5 ARV1 AS3MT ASAH2B ASAP3 ASB16 ASCC3 ASGR2 ATAD3B ATG10 ATG14 ATG4C ATIC ATP11B ATP13A2 ATP1B2 ATP23 ATP2C2 ATP5IF1 ATP5MC2 ATP6V0A2 ATP6V0D1 ATP6V0E2 ATP6V1D ATP6V1E2 ATP8A2 ATP8B3 ATP8B4 ATRAID ATRIP ATXN10 ATXN1L AURKC B3GAT1 B3GLCT B9D2 BABAM1 BACH1 BAG3 BAG5 BANF1 BATF3 BBS1 BBS10 BBS12 BBS2 BCL10 BCO2 BDH2 BEND6 BFSP2 BGLAP BHMT BHMT2 BIN1 BIRC5 BIRC7 BIVM BKGD BLOC1S2 BLTP3A BLZF1 BMP8A BMPR1A BNIP1 BOLA3 BORCS7 BPI BPIFA1 BRD3OS BRD9 BRI3BP BRK1 BROX BTBD7 BTNL8 BTRC C11orf21 C11orf65 C11orf87 C12orf43 C12orf60 C17orf100 C17orf107 C17orf75 C19orf33 C19orf44 C1GALT1 C1QL3 C1QTNF9B C1orf159 C1orf216 C22orf15 C2orf15 C2orf42 C4orf33 C5orf34 C5orf47 C6orf163 C6orf62 C7orf25 C8orf58 C9orf43 C9orf78 CAB39L CABCOCO1 CACNA1G CACNB2 CACYBP CAD CADM2 CALHM2 CALHM6 CAMK2N2 CAND2 CAPG CAPN1 CAPN9 CARD10 CARD19 CARD8 CARNMT1 CARS2 CASP3 CASP6 CASP7 CASP8 CASP9 CAT CATSPER2 CATSPERE CATSPERG CATSPERZ CAVIN3 CBLC CBLN2 CBLN3 CBR4 CC2D1B CCDC107 CCDC122 CCDC125 CCDC134 CCDC152 CCDC154 CCDC163 CCDC18 CCDC30 CCDC32 CCDC66 CCDC7 CCDC73 CCDC74B CCDC82 CCDC93 CCL24 CCN5 CCR1 CCT8 CCZ1B CD101 CD151 CD1E CD209 CD244 CD28 CD300A CD300C CD300LB CD33 CD37 CD3G CD4 CD52 CDADC1 CDC14A CDC16 CDC26 CDC42 CDC42BPG CDC7 CDH10 CDH15 CDH16 CDH23 CDK10 CDK2AP1 CDK5RAP3 CDO1 CDX1 CEACAM1 CEACAM21 CEACAM4 CEBPZ CEL CENPP CENPQ CENPU CENPV CEP104 CEP128 CEP135 CEP19 CEP192 CEP63 CEP85L CERKL CERS3 CFAP298 CFAP418 CFAP44 CFAP54 CFAP69 CFAP91 CFD CFDP1 CFHR3 CFL2 CFLAR CGREF1 CHAF1A CHCHD2 CHCHD6 CHD3 CHI3L1 CHIA CHID1 CHIT1 CHLSN CHMP1A CHMP2B CHMP4C CHP2 CHPT1 CHRNA1 CHRNE CHRNG CHST13 CHURC1 CIAPIN1 CIB2 CILP CKAP2 CKB CKMT1A CLBA1 CLDN15 CLEC12A CLEC14A CLEC18A CLEC3B CLHC1 CLK4 CLN8 CLXN CMA1 CNGA1 CNIH4 CNKSR1 CNTF CNTFR CNTLN CNTN1 CNTROB COA1 COA6 COA8 COG4 COG6 COL15A1 COL21A1 COL6A2 COL6A5 COLEC10 COMMD5 COMMD9 COPG2 COQ5 COQ6 COQ8A COX11 COX16 COX17 COX4I2 COX5A COX5B CPA5 CPN2 CPNE1 CPO CPS1 CPSF2 CPT1B CPXM1 CPZ CRABP1 CRACR2B CRAT CRB1 CRCP CREB1 CREB3L1 CRELD1 CRIP3 CRIPTO CRISPLD2 CRLF3 CRMP1 CRYGN CRYL1 CRYZ CSGALNACT1 CSGALNACT2 CST1 CST2 CST4 CST5 CSTA CSTL1 CTBS CTDNEP1 CTH CTNS CTSF CTSO CTSS CTSW CTU2 CWF19L1 CYB5A CYB5R3 CYP20A1 CYP2D6 CYP3A5 CYP4B1 CYP4F11 CYP4F12 CYP4V2 CYSTM1 CZIB D2HGDH DAP DARS1 DCAF13 DCAF4 DCAKD DCBLD1 DCLK3 DCPS DCSTAMP DCTD DCTN5 DDB2 DDO DDX1 DDX11 DDX25 DDX51 DDX55 DDX59 DDX60L DECR2 DELE1 DEMA1 DEPP1 DEPTOR DEUP1 DGCR6 DHFR DHODH DHRS1 DHRS7 DHX15 DIMT1 DIS3L DIS3L2 DISP2 DKKL1 DMAC2L DMP1 DNAAF19 DNAH11 DNAH5 DNAH7 DNAJC15 DNAJC18 DNAJC22 DNAL4 DNALI1 DNASE1L3 DNASE2B DNLZ DNPH1 DNTTIP1 DNTTIP2 DOCK5 DOCK8 DOP1A DPH3 DPM2 DPP7 DPP8 DPT DPY19L1 DPY19L2 DPY19L3 DPYSL4 DR1 DRC2 DRC8 DRICH1 DSCC1 DSTYK DTNBP1 DTWD1 DTWD2 DTYMK DUOX1 DUOX2 DUOXA1 DUOXA2 DUSP14 DUSP18 DUSP26 DYNC2H1 DYNC2I1 DYNC2LI1 DYNLT5 ECHDC3 EDEM3 EEF1AKMT2 EEF1AKMT3 EEF1E1 EEF1G EEF2 EFCAB13 EFCAB5 EFCAB7 EFHB EFNB3 EIF1AD EIF2AK4 EIF2B2 EIF3C EIF3CL EIF3F EIF4EBP1 EIF5A ELAC2 ELF5 ELP5 EMC1 EMC2 EMC9 EME2 EML3 ENDOG ENOSF1 ENPP5 ENTPD1 ENTPD5 EPB41L5 EPDR1 EPHB3 EPHX2 ERAP1 ERAP2 ERCC6L2 ERCC8 ERP27 ESPNL ESR2 ETAA1 ETFA ETFBKMT ETFRF1 ETV7 EVI2A EVI5 EXO5 EXOC4 EXOG EXOSC9 EXT1 F11 F2RL3 F5 FADS2 FAHD1 FAHD2B FAIM2 FAM153A FAM161B FAM162A FAM162B FAM171B FAM174C FAM216A FAM221B FAM228A FAM229B FAM234B FAM3B FAM43B FAM47E FAM53A FAM81A FANCA FANCM FASTKD4 FBLL1 FBLN2 FBLN7 FBN2 FBXO2 FBXO39 FBXW8 FCER1G FCGR2B FCN1 FCRL2 FCRL3 FCRLA FCRLB FDX1 FDXACB1 FDXR FES FEZ1 FGFBP2 FHAD1 FHIP2B FHL3 FHL5 FIBP FIGNL1 FIS1 FJX1 FKBP7 FKRP FLACC1 FLCN FLII FMO2 FN3K FN3KRP FNTB FOLR3 FOXRED1 FPR1 FPR3 FRZB FTSJ3 FUCA2 FUT2 FUT7 FYCO1 G3BP2 GAA GABBR2 GABRR1 GABRR2 GAD1 GAL3ST3 GALC GALK2 GALNT12 GALNT15 GALNT17 GALNT7 GALNT8 GALNTL6 GALT GAR1 GAREM1 GARIN1A GARNL3 GASK1B GATC GATM GBA1 GBP3 GBP7 GDF6 GDPGP1 GEMIN7 GEN1 GET1 GFM1 GGA2 GGH GIMAP2 GIMAP6 GINS2 GIPC3 GJB4 GJB7 GLIPR1L2 GLT8D2 GLYATL2 GMPPB GNA12 GNB1L GNG10 GNGT2 GNL2 GNLY GNMT GNPTAB GOLGA6L9 GOLPH3L GOT2 GP1BA GPA33 GPAA1 GPAM GPATCH1 GPBAR1 GPHN GPIHBP1 GPLD1 GPN3 GPNMB GPR17 GPR180 GPR63 GPRC5D GPRIN1 GPX4 GPX7 GRAMD1A GRAMD4 GRHPR GRID1 GRIN3B GRIP2 GRK4 GRK7 GRPEL1 GRTP1 GSDMA GSDMB GSDMC GSDMD GSTM1 GSTM3 GSTM5 GSTT1 GSTT2 GSTZ1 GTF2A1L GTF2H1 GUCA1B GUF1 GXYLT1 GXYLT2 GYPE H1-7 H6PD HAAO HACD4 HAGHL HAPLN1 HAUS5 HAUS8 HAX1 HDHD2 HEATR6 HEMK2 HERPUD2 HEXD HGSNAT HHEX HIBCH HIP1 HKDC1 HLCS HM13 HMBS HMGCL HMGCS2 HMGN1 HMGN3 HOMER2 HOPX HORMAD1 HOXA3 HOXB2 HP HPCAL4 HPS3 HPS4 HRCT1 HRG HRH4 HRNR HS2ST1 HSBP1L1 HSCB HSD17B11 HSD17B12 HSDL2 HTATIP2 HTR1F HTR2B HYAL3 IBSP ICOSLG IDH2 IDI2 IDUA IFI27L1 IFI27L2 IFIT5 IFITM3 IFNAR1 IFT172 IFT46 IFT52 IFT74 IFT88 IGFLR1 IGFN1 IGHMBP2 IGSF9 IHH IHO1 IKBIP IKZF1 IL12A IL12B IL12RB1 IL17RA IL18 IL32 IL7R IMMT IMPA1 IMPACT INCA1 INPPL1 INTS1 INTS14 INTS4 INVS IPO11 IPO8 IQCB1 IQCH IQCK IQCN IQGAP1 IRF5 IRF7 IRX6 ISCU ITGAD ITGB2 ITGB3BP ITIH4 ITPA ITPKC IZUMO1 JAGN1 JAML JSRP1 KANK1 KASH5 KAT8 KBTBD11 KBTBD2 KCNA2 KCNA6 KCNAB1 KCNE4 KCNIP4 KCNJ10 KCNK13 KCNK17 KCNS3 KCTD7 KDM8 KERA KHDRBS2 KHK KIAA0232 KIAA0825 KIAA1586 KIF24 KIF2A KIF6 KLHDC4 KLHL30 KLHL36 KLHL5 KLHL7 KLK4 KLKB1 KLRC1 KLRC2 KLRC4 KNOP1 KNSTRN KRT1 KRT24 KRT3 KRT34 KRT38 KRT74 KRT79 KRT83 KRTAP5-2 KRTAP5-8 KRTAP5-9 KY KYAT3 L1TD1 L2HGDH LACC1 LAMC3 LAP3 LARS1 LARS2 LCA5L LCE1C LCLAT1 LCMT2 LCNL1 LDAF1 LDAH LDHC LDLRAD2 LDLRAP1 LEKR1 LEPR LEPROTL1 LETMD1 LGALS2 LGALS7 LGALS7B LGSN LHFPL2 LHPP LIG3 LILRA1 LILRA2 LILRA3 LILRA6 LILRB1 LILRB3 LIN52 LIN7C LINS1 LIPA LIPC LIPT1 LIPT2 LLGL1 LLPH LNP1 LNPK LOC728392 LONP1 LOXHD1 LOXL4 LPXN LRIT3 LRP6 LRPAP1 LRPPRC LRRC15 LRRC19 LRRC20 LRRC25 LRRC31 LRRC37A LRRC37A2 LRRC40 LRRC46 LRRC52 LRRC58 LRRC61 LRRC8E LRRIQ3 LRWD1 LSG1 LSMEM1 LSP1 LTF LY6D LY6K LY75 LY86 LYG1 LYNX1 LYRM4 LYRM9 LYZ MAB21L4 MACO1 MAD2L1 MADD MAG MAL2 MAN2B2 MANBA MAP4K5 MAPDA MAPK13 MAPK3 MAPKAPK5 MAPRE1 MAPT MARCO MASTL MATCAP2 MAVS MBOAT1 MBOAT4 MBTPS1 MCCC1 MCM3AP MCM8 MCM9 MCOLN2 MCOLN3 MDGA1 MEAF6 MEAK7 MECR MED17 MED19 MED21 MED28 MED8 MEDAG MEGF6 MEPE METAP1D METTL15 METTL17 METTL18 METTL27 METTL2B METTL4 METTL6 MFAP2 MFF MFGE8 MFSD6 MGAT4C MGMT MGST3 MILR1 MINDY4 MIS18BP1 MISO1 MITD1 MKNK1 MLC1 MLH3 MLKL MLST8 MMAA MMAB MMACHC MMD MMEL1 MMP1 MMP12 MMP17 MMP24 MMP7 MMRN1 MMUT MNDA MOB4 MOCOS MON1B MORN4 MPI MPND MR1 MRE11 MREG MRGPRX3 MRI1 MRM2 MRM3 MRO MRPL14 MRPL18 MRPL21 MRPL32 MRPL34 MRPL39 MRPL42 MRPL48 MRPL50 MRPL54 MRPS10 MRPS14 MRPS18C MRPS21 MRPS33 MRPS7 MRPS9 MRS2 MRTO4 MS4A14 MS4A4A MS4A7 MSANTD1 MSH3 MSL2 MT1E MTCL3 MTERF3 MTG1 MTG2 MTHFS MTHFSD MTLN MTNAP1 MTRF1L MTRR MTUS2 MUCL1 MUL1 MUTYH MVB12A MVB12B MVD MX1 MXI1 MXRA7 MYBPC2 MYCBPAP MYH15 MYLK2 MYO15A MYO15B MYO1F MYO1H MYO5B MYO5C MYO7B MYOM1 MYOM2 MYORG MZT2A N4BP2L2 NAA60 NAAA NAALAD2 NAALADL1 NAGK NAGPA NAPRT NARS2 NAT8 NBPF3 NCAPG NCAPH2 NCCRP1 NCEH1 NDE1 NDN NDUFA10 NDUFAF8 NDUFC1 NDUFC2 NDUFS5 NDUFV3 NEDD4 NEIL3 NEK11 NEK3 NELFCD NFRKB NHEJ1 NIF3L1 NINJ1 NIPAL1 NIPAL4 NIPSNAP1 NIPSNAP2 NIPSNAP3A NKAIN2 NKX2-8 NLGN1 NLRC3 NLRP2 NLRP6 NMB NME1-NME2 NME2 NME6 NME7 NMRAL1 NMRK1 NMT2 NMUR1 NNT NOD1 NOM1 NOMO3 NOP10 NOP16 NOP56 NOS1 NOSTRIN NOXA1 NOXRED1 NPFFR2 NPHP3 NPHP4 NPTX1 NPTX2 NQO2 NR1D2 NR2E3 NRBF2 NSA2 NSFL1C NSUN4 NSUN6 NT5C3A NT5C3B NT5DC2 NTAQ1 NTMT2 NTN4 NTNG1 NTPCR NTSR1 NUDT12 NUDT13 NUDT15 NUDT18 NUDT2 NUDT21 NUF2 NUP133 NUP210L NUP88 NUTM2G NXPE4 NYNRIN OAS3 OBP2A OBSCN ODAD1 OGFOD2 OGN OPA3 OPN1SW OR1J1 OR1J2 OR2A1 OR2A7 OR51E1 OR51E2 OR52N4 OR7D2 ORM1 ORMDL1 ORMDL3 OSCAR OSGEP OXA1L OXER1 OXGR1 P2RX1 P2RX4 P2RX6 P2RY11 P2RY12 P2RY2 P2RY6 PAAF1 PACC1 PACRGL PADI2 PAG1 PAK2 PAK4 PAMR1 PANK2 PANX1 PAQR6 PARK7 PARP4 PARPBP PAX8 PBLD PBX3 PCBP3 PCCB PCDHA10 PCDHA13 PCDHGA8 PCGF2 PCMTD2 PCNX1 PCP2 PCYOX1L PDCD11 PDE1A PDE7B PDF PDHB PDHX PDIK1L PDK2 PDLIM3 PDXK PEBP4 PEX11G PEX6 PEX7 PFAS PFDN1 PFN4 PGA3 PGAM2 PGAM5 PGAP3 PGAP6 PGD PGGHG PGLS PGLYRP4 PHF5A PHOSPHO2 PHPT1 PIBF1 PIDD1 PIGF PIGN PIGP PIGQ PIGX PIGZ PIK3R6 PILRB PISD PITPNC1 PITRM1 PKD2L1 PKDREJ PKHD1 PKP4 PLA2G4C PLA2G5 PLA2R1 PLAAT3 PLAC9 PLCG2 PLD4 PLEKHA8 PLEKHB1 PLEKHH2 PLGRKT PLIN1 PLPP7 PLPPR1 PM20D1 PMEL PMF1 PMM1 PMM2 PMS1 PMS2 PNLDC1 PNMA8A PNP PNPLA7 PNPO POFUT2 POFUT3 POGK POGLUT1 POGLUT3 POLA2 POLE3 POLI POLL POLN POLR1A POLR1B POLR1E POLR2J POLR2J2 POLR3D POLRMT POMT1 POMZP3 POP5 POSTN POTEF PPCDC PPFIA2 PPIB PPID PPIL1 PPIL2 PPIL3 PPM1G PPP1R14A PPP1R27 PPP1R3C PPP2R3C PRAG1 PRAM1 PRDX3 PRELID2 PRH1 PRICKLE4 PRIMPOL PRMT6 PRMT7 PROC PROCA1 PROCR PRORP PROZ PRPF6 PRPH2 PRR12 PRR15L PRR4 PRRG4 PRSS35 PRUNE2 PSD4 PSG4 PSMA2 PSMA4 PSMC3IP PSMD2 PSMG1 PTAFR PTBP3 PTDSS2 PTER PTGER1 PTGR2 PTGR3 PTPN5 PTPRN PTTG1IP PUS10 PUS3 PWP2 PXDNL PXN PYGL PYROXD1 PYROXD2 QDPR QRSL1 RAB17 RAB29 RAB2A RAB33B RAB38 RAB3A RAB3GAP2 RAB40B RABGAP1 RABGAP1L RABGGTA RABL3 RAD51C RAD52 RALB RANGRF RARS2 RASIP1 RBBP9 RBIS RBM33 RBM44 RBM45 RBM6 RCN2 RCVRN RDM1 RDX REEP1 REP15 RERE RETSAT REV1 REXO4 RFC5 RFT1 RFWD3 RFX8 RGS11 RGS14 RGS18 RGS19 RHBDD3 RHCE RHD RHPN2 RIDA RIN3 RIOK2 RIPOR2 RITA1 RMDN2 RMI2 RMND1 RNASE1 RNASE10 RNASE2 RNASE3 RNASE6 RNASET2 RND2 RNF157 RNF166 RNF180 RNF24 RNF4 RNF40 RNFT1 RNGTT RNH1 RNPEP RPAP1 RPL12 RPL36 RPL36AL RPL7L1 RPL8 RPL9 RPLP2 RPS23 RPS26 RPS28 RPS5 RPS6KB2 RPS6KL1 RPS9 RPSA RPUSD3 RRAS2 RRH RRN3 RRP12 RRP15 RRP7A RSPH14 RSPH3 RSPO1 RSPO3 RTL10 RTN4 RUFY4 RUNDC1 RWDD2B RWDD3 S100A1 S100A14 S100A8 SAAL1 SAFB SALL4 SAMD9L SAMTOR SANBR SAP30L SARDH SAXO2 SCAMP5 SCAPER SCARA5 SCO2 SCPEP1 SCRN2 SDC3 SDHC SDR39U1 SDSL SEC14L4 SEC22A SEC24D SEC31B SELENOO SELENOP SEMA3E SEMA4B SENP1 SENP7 SERAC1 SERF1A SERGEF SERHL2 SERPINA11 SERPINA4 SERPINA9 SERPINB10 SERPINB11 SERPINC1 SERPIND1 SERPINF2 SERPINI2 SESTD1 SETD4 SETD6 SETD9 SETMAR SFRP2 SFRP5 SFXN2 SFXN3 SGCA SGO1 SGSM3 SH2D4B SH3BGR SH3GLB2 SH3RF1 SH3YL1 SHC2 SHF SHLD2 SHMT1 SHPK SHTN1 SIAE SIGLEC10 SIGLEC11 SIGLEC12 SIGLEC14 SIGLEC16 SIGLEC5 SIK3 SIPA1 SIRAL2 SIRPB2 SKA2 SKIC3 SLAMF9 SLC11A1 SLC11A2 SLC13A4 SLC14A1 SLC18A1 SLC19A2 SLC1A1 SLC22A16 SLC22A4 SLC22A5 SLC25A10 SLC25A16 SLC25A19 SLC25A24 SLC25A26 SLC25A27 SLC25A34 SLC25A41 SLC25A51 SLC26A7 SLC26A8 SLC27A4 SLC27A5 SLC2A10 SLC2A11 SLC2A4 SLC2A5 SLC2A8 SLC35A1 SLC35B4 SLC35F5 SLC35G5 SLC36A1 SLC38A11 SLC41A3 SLC44A3 SLC49A3 SLC5A11 SLC5A4 SLC5A6 SLC5A9 SLC60A2 SLC67A1 SLC68A1 SLC6A1 SLC6A3 SLC6A7 SLC71A2 SLC7A9 SLC9A3 SLCO1B1 SLFN5 SLU7 SMARCE1 SMC2 SMC4 SMCR8 SMDT1 SMG9 SMIM19 SMIM8 SMPD2 SMPDL3B SMTNL1 SMUG1 SNAP29 SNCG SNED1 SNRNP25 SNRNP27 SNRPD1 SNX11 SNX16 SNX18 SNX19 SNX22 SNX31 SNX32 SOHLH2 SOS1 SPA17 SPAG7 SPAG9 SPATA1 SPATA20 SPATA24 SPATA2L SPATA32 SPATA45 SPATA9 SPATC1L SPCS1 SPDYE2 SPG21 SPINK1 SPINK6 SPIRE1 SPMIP6 SPMIP8 SPPL2A SPRYD4 SPTBN5 SPTY2D1 SRBD1 SRD5A3 SRPRB SRR SRSF12 SSBP4 SSC5D SSTR3 ST6GALNAC5 ST7L ST8SIA4 STAB2 STAG1 STAG3 STAP1 STARD3 STEAP1 STIMATE STING1 STK4 STMP1 STN1 STOML3 STON1-GTF2A1L STOX1 STRC STX17 STX18 STX8 SUCLA2 SULT1A1 SUMF1 SUMF2 SUPT3H SURF1 SUSD1 SUSD2 SVBP SVOP SYCE1L SYCE3 SYF2 SYNGR3 SYNM SYNPO2L SYNRG SYPL2 SYS1 SYT17 SYT2 SYT3 TADA2A TAF1B TAF5L TAMM41 TANGO2 TAPBPL TAS2R14 TAS2R20 TAS2R31 TAS2R4 TAS2R43 TAS2R5 TBC1D7 TBCD TBCK TBKBP1 TCEA3 TCEANC2 TCERG1 TCHP TCP10L TCP11 TCP11L2 TCTN2 TDRD3 TDRD5 TDRD6 TDRD9 TDRKH TERF1 TES TEX101 TEX2 TEX26 TF TFB1M TGDS TGOLN2 THAP3 THAP5 THNSL2 THY1 TIFAB TIGAR TIGD1 TIGD5 TIMCC TIMELESS TIMM10 TIMM13 TLCD3A TLL2 TLR1 TLR2 TM4SF19 TM7SF2 TM9SF4 TMBIM4 TMCC2 TMED6 TMEM114 TMEM121B TMEM128 TMEM129 TMEM156 TMEM158 TMEM163 TMEM17 TMEM176A TMEM176B TMEM177 TMEM18 TMEM183A TMEM204 TMEM209 TMEM216 TMEM217 TMEM220 TMEM230 TMEM232 TMEM236 TMEM245 TMEM254 TMEM255B TMEM263 TMEM268 TMEM273 TMEM37 TMEM38B TMEM50A TMEM60 TMEM63A TMEM68 TMEM70 TMEM80 TMEM86B TMEM9 TMEM9B TMF1 TMPRSS13 TNFSF12-TNFSF13 TNN TNNI1 TNNI3K TNS2 TOB2 TOGARAM2 TOMM70 TOP3A TOP6BL TOR1B TOR3A TP53I3 TP53INP2 TPGS2 TPSB2 TPSD1 TRAPPC12 TRAPPC2L TRAPPC4 TRDN TREML4 TREX1 TRIM23 TRIM28 TRIM4 TRIM45 TRIM63 TRIM66 TRIM69 TRIP4 TRIT1 TRMO TRMT44 TRMT61A TRMT61B TRPM6 TRPV3 TSEN15 TSEN2 TSFM TSG101 TSGA10 TSKS TSLP TSNARE1 TSPAN10 TSPAN15 TSPAN32 TSPAN9 TSSK1B TSSK3 TSTD1 TTBK1 TTC12 TTC19 TTC21A TTC23 TTC27 TTC3 TTC32 TTC38 TTC4 TTC9C TTLL13 TTLL4 TTLL5 TTLL9 TUBA8 TUBB1 TUBE1 TUBG2 TVP23B TWF2 TXLNB TXNDC15 TXNL4A TXNRD2 TYRP1 TYW1 TYW1B TYW3 U2AF1L4 UACA UBA7 UBE2M UBXN2A UBXN2B UBXN6 UCK1 UCP2 UFSP1 UGGT2 UGT1A8 UGT2B4 UGT2B7 UGT3A2 ULK3 ULK4 UNC13A UNC45B UPF3A UPK3B UQCC1 UQCC3 URB1 URM1 UROC1 UROS USH1C UTP20 UTS2 UTS2B UVSSA VAMP1 VAMP3 VAMP5 VAMP8 VASH1 VAT1L VCAM1 VDAC2 VEGFB VENTX VHL VIRMA VMO1 VN1R1 VNN1 VNN2 VPREB3 VPS16 VPS35L VPS36 VPS9D1 VSNL1 VSTM1 VWA8 VWDE VXN WARS2 WASHC3 WDR12 WDR18 WDR25 WDR31 WDR4 WDR41 WDR55 WDR6 WDR83OS WDR86 WDR93 WDR97 WDSUB1 WFDC3 WFIKKN1 WHAMM WNK1 WNT10B WRAP73 WRNIP1 WSB2 WWC2 XIRP2 XKR9 XPC XPNPEP3 XRCC2 XRCC5 XRRA1 XXYLT1 XYLB XYLT1 YBEY YES1 YPEL1 YWHAB ZBTB25 ZBTB32 ZBTB37 ZBTB45 ZBTB7B ZC3H3 ZC3HAV1 ZC3HAV1L ZDHHC8 ZFAND2A ZFP1 ZFP14 ZFTA ZFYVE1 ZG16B ZMYND12 ZNF100 ZNF107 ZNF117 ZNF138 ZNF155 ZNF16 ZNF174 ZNF175 ZNF18 ZNF181 ZNF195 ZNF197 ZNF211 ZNF212 ZNF213 ZNF215 ZNF232 ZNF239 ZNF248 ZNF257 ZNF266 ZNF273 ZNF284 ZNF285 ZNF30 ZNF302 ZNF324 ZNF324B ZNF333 ZNF334 ZNF33B ZNF34 ZNF347 ZNF354A ZNF404 ZNF419 ZNF425 ZNF429 ZNF439 ZNF467 ZNF486 ZNF492 ZNF493 ZNF497 ZNF502 ZNF514 ZNF540 ZNF543 ZNF550 ZNF554 ZNF559 ZNF562 ZNF565 ZNF575 ZNF580 ZNF585B ZNF586 ZNF593 ZNF600 ZNF623 ZNF624 ZNF641 ZNF669 ZNF670 ZNF682 ZNF683 ZNF695 ZNF697 ZNF708 ZNF717 ZNF75A ZNF763 ZNF765 ZNF770 ZNF773 ZNF774 ZNF786 ZNF79 ZNF793 ZNF80 ZNF83 ZNF830 ZNF837 ZNF839 ZNF84 ZNF846 ZNF880 ZNF92 ZNG1A ZNHIT3 ZNHIT6 ZP3 ZPR1 ZRANB3 ZSCAN21 ZSWIM7 ZYG11B

Column: jamapsychiatry-e241429-s002.xlsx-LUSC_III-ID
Genes (21): CADM2 CKB CLEC18A COQ5 ERCC8 FES GRK4 LRRC37A NUDT18 PGAP3 POFUT2 PRMT6 RPS26 SH3YL1 SLC35G5 SLC5A11 SLC68A1 SNX11 STARD3 TM9SF4 WFIKKN1

Column: jamapsychiatry-e241429-s002.xlsx-LUAD_II-ID
Genes (24): CADM2 CCDC167 CLEC18A COA8 COL16A1 COQ5 FES GMPPB GRK4 IMMP2L LRRC37A2 MEI1 NCKIPSD POFUT2 PPP6C PRMT6 RPS26 SH3YL1 SLC5A11 SLC68A1 TNFRSF6B WDR12 WFIKKN1 ZNF652

Column: jamapsychiatry-e241429-s002.xlsx-Lung_II-ID
Genes (350): ABHD12 ACADVL ACO2 ACTR1B ADCY3 ADD1 ADGRB3 AGRN AMN AMT ANGEL2 ANKDD1A ANKK1 AP1M1 AP4M1 ARFRP1 ARIH2 ARL17A ARMH3 ARPC1B ARPC5 ARRDC1 ARTN AS3MT ATAD2B ATG13 ATP5MC3 ATP5PB B4GALNT1 BAIAP2L1 BCL2L13 BCL7A BHLHA15 BIRC7 BLK BMPR2 BORCS7 BRICD5 BTRC C12orf43 C15orf40 C3orf62 C6orf120 CADM2 CAPG CCDC134 CCDC167 CCDC92B CDK10 CDK11B CENPO CENPX CEP57 CERS2 CHFR CHML CHMP1A CHST10 CISD1 CKB CLC CLEC16A CLEC18A CLIP4 CNIH1 CNOT7 COA8 COG4 COMMD7 COQ10B COQ5 COQ8B COX4I2 COX6B1 CPNE7 CRTC1 CSTPP1 CTC1 CTDNEP1 CWF19L2 CYP3A5 DALRD3 DCAF7 DCP2 DDX31 DDX56 DEF8 DESI1 DHFR DLX5 DNAAF10 DNAAF11 DNAJB12 DPH2 DPY19L4 DPYSL4 DSTYK DUSP14 DYNC1I2 EFHD2 EFNA5 ELOVL7 ELP5 ENGASE ENO1 EP300 EPHX2 ERCC8 ERI3 EXOC3L2 FAM110C FAM117B FAM181A FAM241A FAM89A FANCF FES FHIP2B FOXA3 FUBP1 G6PC2 GABRB2 GAD1 GAPVD1 GCAT GET1 GFRA3 GKAP1 GMEB2 GMPPB GNAT1 GNGT2 GRIK2 GRK4 HAX1 HEATR1 HIGD1B HORMAD1 HPSE2 HYAL3 IFT57 IGSF8 IHO1 IMMP2L IREB2 ITIH2 KANSL1 KAT8 KCNAB3 KCNH6 KCNQ4 KLHDC10 KLHDC8B KMT2B LRGUK LRRC37A2 LRRN1 LRRN3 LTB4R MAB21L3 MAN2B1 MAP1LC3A MAPKAP1 MAPT MARK3 MDFIC MDH1 MDK MEI1 MEST METAP1D METAP2 MFHAS1 MICU1 MLST8 MPDZ MRPL43 MSH6 MST1R MTMR2 MTMR9 MVB12B MYH7B NAA80 NBEAL1 NCKIPSD NCR3LG1 NDST2 NDUFAF3 NIBAN1 NICN1 NINL NIPAL2 NLRC4 NMI NOB1 NOL4L NOL9 NPIPA1 NPIPB2 NUDCD3 P4HTM PACSIN3 PBLD PBX3 PCNX4 PGAP3 PHF10 PHF20L1 PLA2G1B PLEKHG4B PLPP2 PNMT PNPO POLA2 PPIC PPP1CB PPP1R16A PPP6C PRDX1 PRMT6 PRR15L PRSS36 PSMA4 PSMB5 PSMC3 PSMG1 PYGB QRICH1 RAB40C RABEPK RANBP17 RBM43 RBM6 RCN1 RCVRN RECK REEP3 REEP5 RERE RFT1 RGP1 RGPD8 RGS12 RHBDL1 RIF1 RNF123 RNF43 RP1L1 RPL9 RPRD2 RPS6KC1 RRP7A SALL4 SEMA3F SEMA5A SEPHS2 SERINC2 SETD1A SETDB1 SFMBT1 SFXN2 SFXN3 SH3BGR SH3YL1 SHISA5 SHKBP1 SIRT4 SLC16A6 SLC16A8 SLC20A2 SLC22A15 SLC23A3 SLC25A13 SLC35G5 SLC39A10 SLC45A4 SLC5A11 SLC60A2 SLC68A1 SMG7 SMIM14 SMIM19 SNF8 SNRPC SNRPD2 SPATA2L SPDYE5 SPPL3 SPTLC1 SRD5A2 SSBP4 ST7L STK17A STRN3 SUCLG2 SULT1A2 SUOX TAF6 TCP11L2 TDRD9 TEC TENM2 TIPIN TLCD5 TMED4 TMEM190 TMEM81 TMPRSS13 TNFRSF6B TOGARAM2 TRIM8 TRIOBP TRMT61A TRMT61B TRPC4AP TTC9C TTLL3 TXNL4A TYW5 UBA7 UBE2E3 UIMC1 ULK3 UPK1A USP34 VKORC1 WDPCP WDR24 WDR6 WDR90 WFIKKN1 WNT3 WWC1 XBP1 XRCC3 XRCC6 XRN2 ZBTB32 ZC3H8 ZDHHC13 ZDHHC5 ZEB1 ZKSCAN5 ZNF180 ZNF470 ZNF646 ZNF654 ZNF668 ZNF778

Column: jamapsychiatry-e241429-s002.xlsx-Lung_III-ID
Genes (42): ACO2 AMT ARPC1B ARPC5 ATG13 CADM2 CLIP4 COG4 COQ5 EFNA5 FES FHIP2B KAT8 KLHDC8B LRRC37A2 LRRN3 MAPKAP1 MDK MEI1 MRPL43 NBEAL1 NICN1 PGAP3 PRMT6 QRICH1 RANBP17 RERE RPS6KC1 SH3BGR SLC20A2 SLC5A11 SNF8 SPDYE5 SPPL3 TNFRSF6B TYW5 USP34 VKORC1 WDR24 WDR90 XRCC3 ZNF668
